Paper: PMC4474418
Gene lists read by software from the paper's tables and supplementary files (Rummagene). Names were converted to human gene symbols, whatever the organism studied; row order is not kept.

Column: 1471-2164-16-S7-S3-S4.xlsx-black_Top50kME_Value_list-Names
Caption: module were used for the further analysis. These genes were provided in Additional file **4**  Additional file 4This table lists the genes with top 50 kME values in each module  Click here for file
Genes (49): ACTA2, ACTG2, C3orf70, CAV2, CAVIN1, CHST3, CORO1C, CTF1, DAAM2, DNAJB5, DPYSL3, EFEMP1, FZD7, GLI3, GNAL, GNAO1, HOXD13, HSPB8, ITGA9, ITGB3, KANK1, KANK2, KCNMB1, KIRREL1, LMOD1, MYL9, NCS1, NES, NYNRIN, PALLD, PCP4, PGM5, PLPP3, PNMA1, PRICKLE2, PRKCA, PRNP, SH3PXD2B, SHISAL1, SPEG, SPON1, TNS1, TPM1, TPM2, TSHZ3, TTC28, UBE2QL1, VCL, WFDC1

Column: 1471-2164-16-S7-S3-S4.xlsx-blue_Top50kME_Value_list-Names
Caption: module were used for the further analysis. These genes were provided in Additional file **4**  Additional file 4This table lists the genes with top 50 kME values in each module  Click here for file
Genes (50): ABHD8, AHDC1, AIP, AKT2, ALDOA, ARHGEF18, BORCS6, BRD4, CASKIN2, CD81, CENPB, CROCC, CYB5R3, DDA1, EDC4, EGLN2, EHD1, FHIP2B, FKBP8, GNA11, HDAC5, INAFM1, LAMA5, LRWD1, LZTS2, MAF1, MGRN1, MTSS2, NINJ1, NOTCH1, PIP5K1C, PPP2R5B, PPP6R1, PRR12, RAB11B, RFX1, RTL8C, SART1, SCAF1, SHKBP1, TAOK2, TRIOBP, TRMT61A, TUBGCP6, UBXN6, UNC45A, VPS18, VWA1, WDTC1, ZNF428

Column: 1471-2164-16-S7-S3-S4.xlsx-cyan_Top50_Value_list-Names
Caption: module were used for the further analysis. These genes were provided in Additional file **4**  Additional file 4This table lists the genes with top 50 kME values in each module  Click here for file
Genes (42): ACSS1, ARFIP2, BIK, CANT1, CBLC, CBX8, CCT3, CHDH, DBNDD1, DNAH1, EPHA10, FASN, GJB1, HPN, IMPDH2, KCNJ11, MARCKSL1, NALF2, NUP210, PDCD11, PKN1, PODXL2, PRSS8, PWWP2B, PYCR1, RAC3, RACK1, RANBP10, RAP1GAP, RPL12, RPL29, RPL7A, RPS11, RPS15, RPSA2, SLC25A42, SLC43A1, SMPDL3B, TRIB3, TRPM4, TTLL12, VPS26B

Column: 1471-2164-16-S7-S3-S4.xlsx-magenta_Top50_Value_list-Names
Caption: module were used for the further analysis. These genes were provided in Additional file **4**  Additional file 4This table lists the genes with top 50 kME values in each module  Click here for file
Genes (45): ABCC4, ARHGAP32, ARHGEF38, ATP6V1G1, BRI3BP, C9orf152, COX16, DIP2B, DKC1, DNMBP, EIF2AK1, EPCAM, FARSB, FGF13, FNIP2, FUCA2, GALNT7, GUCY1A1, HDAC1, NBPF15, NBPF9, NET1, OGT, PDE3B, PLA2G7, PPM1H, RPL22L1, SH3RF1, SRSF6, STEAP4, TIGD2, TMEM268, TMEM87A, TMTC4, TXN, UAP1, WDR3, WDR5B, WDR75, YWHAE, ZKSCAN1, ZNF121, ZNF595, ZNF614, ZNF616

Column: 1471-2164-16-S7-S3-S4.xlsx-midnightblue_Top50_Value_list-Names
Caption: module were used for the further analysis. These genes were provided in Additional file **4**  Additional file 4This table lists the genes with top 50 kME values in each module  Click here for file
Genes (50): AHR, AIF1, APBB1IP, BCL2A1, BIRC3, CCDC71L, CCL2, CCR1, CFTR, CLEC7A, CP, CTSC, CTSS, CXCL8, FCER1G, FCGR2A, GPR65, GPRC5A, ICAM1, IL6, ITGB6, LAPTM5, LXN, LYN, LYZ, MAP3K8, MMP10, MMP7, MNDA, MPEG1, MS4A6A, MS4A7, NAMPT, NFKB1, OSMR, PIP4K2A, PTPRE, RARRES1, RUNX1, SAMHD1, SERPINB9, SH2B3, SLC40A1, SLFN5, SRGN, THBS1, TLR2, TNFAIP3, TNFRSF21, UGCG

Column: 1471-2164-16-S7-S3-S4.xlsx-pink_Top50_Value_list-Names
Caption: module were used for the further analysis. These genes were provided in Additional file **4**  Additional file 4This table lists the genes with top 50 kME values in each module  Click here for file
Genes (49): ABCC9, CCDC88A, CD59, CFL2, CLIC4, CLIP4, CNN3, DMD, DSTN, EPHA4, EPS8, FBXO30, FBXO32, FERMT2, FGF2, FGL2, FRMD6, IL33, KCNMA1, KCTD9, KITLG, KLHL5, LATS2, LMO4, MAP1B, NEXN, OSTM1, OTUD1, PBX1, PLN, PRRX1, RAB23, RAB31, RAP1A, RHOQ, SEC23A, SGCB, SH3BGRL, SPRED1, STK38L, STOM, STX2, TCEAL7, TGFB2, TGFBR3, TMEM47, TMX4, WIPF1, ZEB2

Column: 1471-2164-16-S7-S3-S4.xlsx-purple_Top50_Value_list-Names
Caption: module were used for the further analysis. These genes were provided in Additional file **4**  Additional file 4This table lists the genes with top 50 kME values in each module  Click here for file
Genes (50): AIF1, APBB1IP, ARHGAP30, ARID5A, C1QC, C1R, C3, C5AR1, CD14, CD93, CEBPB, CIITA, CSF1, CSF1R, CYTH4, FGD2, HCLS1, ICAM1, IER5, IFITM1, IFITM3, ITGAM, ITGAX, ITGB2, JAK3, LAIR1, LAPTM5, MAPKAPK2, MPEG1, MYO1F, NCF4, NNMT, PARVG, PLAUR, PLD4, PPP1R18, PTAFR, RAP2B, S100A4, SELPLG, SH2B3, SPI1, STING1, STK10, TNFAIP2, TNFRSF1B, TYMP, TYROBP, VASH1, WAS

Column: 1471-2164-16-S7-S3-S4.xlsx-turquoise_Top50_Value_list-Names
Caption: module were used for the further analysis. These genes were provided in Additional file **4**  Additional file 4This table lists the genes with top 50 kME values in each module  Click here for file
Genes (50): ANKIB1, AQR, ARL6IP1, CAND1, CD2AP, CFAP97, CPSF2, CUL4B, ERBIN, ETNK1, FAM199X, FBXO45, GPD2, IREB2, LATS1, LCOR, LRRC58, MED13, MIB1, MKLN1, MMADHC, MRPL50, NAA25, PANK3, PDS5A, PIK3C2A, PPP1CC, PTAR1, PURB, RLIM, SLC25A36, SLC30A7, SMARCAD1, SPAST, SUCO, TAOK1, TNPO1, TRAPPC11, TRIM33, UBN2, UBR3, USP33, XRN1, YTHDC2, ZBTB11, ZBTB44, ZDHHC21, ZNF24, ZNF254, ZNF721

Column: 1471-2164-16-S7-S3-S5.xlsx-Sheet1-TF_symbol
Caption: (v-ets avian erythroblastosis virus E26 oncogene homolog 2) (Figure 4), and seven microRNAs, miR-200b, miR-1**5**  Additional file 5This table lists genetic components in the nine PCa associated modules  Click here for file
Genes (16): CEBPA, ELSPBP1, ETS2, FOXO4, GTF3A, HMGA1, HNF4A, LEF1, MAZ, MYOD1, PAX4, RFX1, SP1, SREBF1, SRF, YY1
